Paper: PMC6985131
Gene lists read by software from the paper's tables and supplementary files (Rummagene). Names were converted to human gene symbols, whatever the organism studied; row order is not kept.

Column: 41598_2020_58066_MOESM2_ESM.xlsx-supplementary_table_S3-Unnamed_3
Caption: Supporting Information
Genes (10): BET1L GREB1 MYNN NACA SLK TERT TNRC6B UGT2A1 WNT2 WNT4

Column: 41598_2020_58066_MOESM2_ESM.xlsx-supplementary_table_S4-Unnamed_4
Caption: Supporting Information
Genes (34): ATM BABAM2 BET1L CYTH4 DMRT1 DNM3 FOXO1 FSHB GREB1 HEATR3 KANK1 LRRC34 MCM8 MED12 NEK10 PDHX PDLIM5 PITPNM2 PTPRR RAP2C SALL1 SCFD2 SIRT3 SLC38A2 STN1 SULT1B1 SULT1E1 TERT TNRC6B TP53 WNT2 WNT4 WT1 ZNF346

Column: 41598_2020_Article_58066.nxml--Nearest_Gene
Caption: SNPs associated with leiomyoma risk at the genome-wide significance level (P < 6.6 × **1**)  Results for newly identified and previously reported risk variants associated with uterine leiomyoma at P < 6.6 × 10−9 in Japanese populationsPLINC00485WNT4GREB1MYNNTERTSLKSIRT3FLJ42392TNRC6B
Genes (8): GREB1 MYNN OCA2 SIRT3 SLK TERT TNRC6B WNT4
